Gene lists read by software from the paper's tables and supplementary files (Rummagene). Names were converted to human gene symbols, whatever the organism studied; row order is not kept.

Genes (2189): A2ML1, A4GALT, AAAS, AAMDC, AARS2, AARSD1, AASDH, ABAT, ABCA10, ABCA13, ABCA2, ABCA3, ABCA7, ABCC11, ABCC4, ABCC6, ABCD4, ABHD1, ABHD10, ABHD14A, ABHD17A, ABI3, ABRA, ABTB3, ACACA, ACACB, ACAD9, ACADS, ACAN, ACAT2, ACIN1, ACOT4, ACP2, ACP5, ACSF3, ACSL1, ACTL7A, ACTL7B, ACTL8, ACTL9, ACTMAP, ACTN1, ACTRT2, ACVR1, ADA2, ADAM11, ADAM21, ADAM32, ADAMTS10, ADAMTS13, ADAMTS17, ADAMTS2, ADAMTS4, ADAMTS7, ADAMTS8, ADAMTSL3, ADARB1, ADARB2, ADCK2, ADCK5, ADCY10, ADCY9, ADGRB1, ADGRD1, ADGRE1, ADGRF3, ADGRG1, ADGRG4, ADNP2, ADRB2, ADRM1, AEN, AFP, AGAP2, AGFG2, AGMAT, AGPAT5, AGRN, AGT, AHDC1, AHNAK2, AIF1L, AIP, AIRE, AJAP1, AKAP11, AKAP12, AKAP13, AKAP5, AKAP6, AKNA, ALDH16A1, ALDH3A1, ALDH3B2, ALDH4A1, ALMS1, ALOX15B, ALPK2, ALPP, ALS2CL, AMACR, AMER3, AMH, ANAPC2, ANGEL2, ANK1, ANK2, ANKK1, ANKLE1, ANKLE2, ANKMY1, ANKRD12, ANKRD18B, ANKRD27, ANKRD30B, ANKRD31, ANKRD33, ANKRD35, ANKRD52, ANKRD6, ANKRD62, ANKS1B, ANKS3, ANO1, ANO7, ANO8, ANXA9, AP2M1, APBA3, APBB3, APC, APCDD1, APIP, APOBEC1, APOBEC3H, APOBR, APOL1, APOL5, AQP12B, AQP7, ARAP1, ARAP3, ARC, ARFGAP2, ARFGAP3, ARFIP2, ARFRP1, ARHGAP17, ARHGAP23, ARHGAP24, ARHGAP26, ARHGAP30, ARHGAP39, ARHGAP45, ARHGEF10, ARHGEF10L, ARHGEF11, ARHGEF16, ARHGEF19, ARHGEF26, ARHGEF3, ARHGEF37, ARID3A, ARL10, ARL5C, ARSA, ART5, ARVCF, ASB2, ASB6, ASNSD1, ASPRV1, ASTL, ASTN1, ATF5, ATF7IP, ATF7IP2, ATG2A, ATG2B, ATMIN, ATOSB, ATP10A, ATP12A, ATP13A2, ATP1A4, ATP2A3, ATP2B1, ATP2B2, ATP2B3, ATP6V0A2, ATP6V0B, ATP7B, ATP8B2, ATXN1L, AURKC, AVPI1, AXIN1, AXL, AZU1, B3GLCT, B3GNT8, B4GALNT4, B4GALT2, B4GALT3, BABAM1, BAG3, BANP, BBS2, BBS4, BCAM, BCL11A, BCL2A1, BCL2L13, BCOR, BCR, BDP1, BEGAIN, BEND5, BEST1, BGN, BIRC5, BLK, BMP2, BOC, BPIFB4, BRCA2, BRDT, BRICD5, BSG, BSN, BSND, BST2, BTBD8, BTN1A1, BUB1B, C10orf71, C11orf42, C11orf68, C12orf43, C12orf60, C17orf58, C19orf73, C1QA, C1QC, C1orf159, C22orf42, C2CD2, C3, C3orf18, C4orf33, C5AR1, C5orf47, C6orf141, C7orf57, C8G, C8orf48, CA14, CA6, CABYR, CACNA1A, CACNA1B, CACNA1C, CACNA1E, CACNA1G, CACNA1H, CACNA1I, CACNA1S, CACNB3, CADM3, CALCA, CALML5, CAMK2B, CAMKK2, CAMTA1, CAND2, CAPN10, CAPN14, CAPN15, CARD10, CARD9, CARS2, CASKIN2, CASP10, CASP9, CASQ2, CASZ1, CATIP, CATSPER1, CBFA2T2, CBR1, CBR3, CBX8, CCDC106, CCDC110, CCDC116, CCDC136, CCDC137, CCDC154, CCDC17, CCDC170, CCDC18, CCDC183, CCDC30, CCDC33, CCDC40, CCDC51, CCDC57, CCDC61, CCDC63, CCDC66, CCDC86, CCDC88B, CCDC91, CCKAR, CCM2, CCN2, CCNT2, CCP110, CCT5, CCT6B, CCT8L2, CD151, CD2, CD27, CD276, CD300E, CD300LF, CD300LG, CD33, CD4, CD6, CD82, CD93, CDC123, CDC27, CDC42EP1, CDCA2, CDCP1, CDCP2, CDH15, CDH23, CDH24, CDH3, CDH6, CDHR1, CDHR2, CDHR5, CDK13, CDPF1, CDT1, CEACAM16, CEACAM18, CELA3A, CELF4, CELSR2, CEMIP, CENPF, CEP126, CEP128, CEP164, CEP170B, CEP250, CEP295, CEP350, CEP55, CEP72, CEP78, CERCAM, CERS3, CFAP46, CFAP69, CFHR5, CFTR, CGNL1, CHAT, CHD1, CHDH, CHGB, CHID1, CHPF, CHRNA4, CHRNB1, CIB2, CIBAR2, CIDEA, CIDEC, CIITA, CILP, CIMIP6, CINP, CIROZ, CITED1, CKAP2, CKB, CLEC10A, CLEC1A, CLEC3B, CLMP, CLPTM1, CMKLR2, CNNM1, CNNM2, CNOT12, CNOT6, CNPPD1, CNR2, CNTLN, CNTRL, CNTROB, COASY, COL17A1, COL18A1, COL20A1, COL24A1, COL26A1, COL27A1, COL2A1, COL4A2, COL5A3, COL6A2, COL6A3, COL6A5, COL7A1, COL9A3, COLEC12, COMMD5, COMT, COPS7A, COQ5, CORO1A, CORT, CPA1, CPAMD8, CPEB3, CPNE5, CPOX, CPSF7, CPXM2, CRB2, CRB3, CRISPLD2, CRNKL1, CRTAM, CRTC3, CRY2, CRYBB3, CRYBG3, CRYGB, CRYGD, CSF1, CSF3, CSPG4, CSRNP1, CST2, CSTPP1, CTBP2, CTC1, CTDSP1, CTSH, CTU2, CUEDC1, CUL9, CUX1, CUX2, CWH43, CXCL16, CXXC1, CXorf58, CYBA, CYBRD1, CYP20A1, CYP2A6, CYP2D6, CYP2J2, CYP4V2, CYTH3, DAAM1, DACT2, DAW1, DBI, DCANP1, DCHS2, DCPS, DCSTAMP, DDI1, DDX51, DENND1A, DENND1C, DENND2B, DENND4C, DEPDC5, DEPTOR, DEUP1, DGCR6, DGCR6L, DGKA, DGKE, DGLUCY, DHCR7, DHX37, DIP2C, DISP3, DKC1, DLC1, DLG5, DLK1, DMGDH, DMKN, DMRTB1, DMXL2, DNAAF1, DNAAF5, DNAH11, DNAH12, DNAH14, DNAH17, DNAH3, DNAH9, DNAI2, DNAI7, DNAJA1, DNAJB5, DNAJC11, DNAJC30, DNAJC6, DNHD1, DNM1, DNMT1, DOC2B, DOCK1, DOCK6, DOK3, DOK7, DOP1B, DPP7, DPYSL4, DRAXIN, DRC2, DRC4, DRC7, DSEL, DSP, DSPP, DST, DTL, DUSP5, DYNC2H1, DYNC2I1, DYNC2I2, EBF2, EBLN2, ECE2, ECHDC3, EDA2R, EDAR, EDDM3A, EDN1, EEF1D, EEIG1, EFCAB13, EFCC1, EFEMP2, EFR3B, EHBP1L1, EHD1, EIF2AK4, EIF3G, EIF4G1, EIF5B, ELAPOR1, ELAVL3, ELF3, ELSPBP1, EMILIN2, EN2, ENOSF1, ENPP3, ENPP7, ENTR1, ENTREP2, EP400, EPB41L1, EPB41L4B, EPCAM, EPHA1, EPHA2, EPHB4, EPPK1, EPS8L2, EPX, ERCC5, ERN1, ESYT2, ETAA1, ETV7, EVC, EVI5L, EVPL, EXD1, EXD3, EXO1, EXOC3, EXOC3L1, EXOC4, EXOSC2, F10, F2, F2RL1, FA2H, FAAP24, FAH, FAM131C, FAM13B, FAM151A, FAM161B, FAM167A, FAM170B, FAM180B, FAM181A, FAM186B, FAM187B, FANCE, FANCI, FARP2, FASN, FASTKD5, FAT2, FAT3, FAT4, FBLIM1, FBLN2, FBN3, FBRSL1, FBXO16, FBXO25, FBXO39, FBXO44, FCGBP, FCHO1, FCHSD1, FCMR, FCRLB, FCSK, FDX2, FERMT1, FES, FETUB, FGD2, FGF18, FGF21, FGFBP2, FGFR3, FHAD1, FHDC1, FHOD3, FIRRM, FKTN, FLRT1, FLT3LG, FMN2, FN3K, FNDC1, FNDC11, FNDC8, FOXA1, FOXB1, FOXD4, FOXM1, FREM3, FRMD1, FRMD6, FRRS1, FRS2, FSIP2, FSTL4, FURIN, FUT3, FUT7, FZD5, G0S2, GAA, GABRD, GALNT17, GALNT8, GALNT9, GARIN1A, GARIN4, GARIN5B, GASK1A, GATA2, GATA5, GATD1, GATD3, GCDH, GCN1, GDF15, GEMIN4, GEMIN5, GFAP, GFER, GFM1, GGA2, GGCT, GHSR, GIGYF1, GIMAP2, GIPR, GJA3, GJA4, GJB7, GJD2, GLI1, GLI2, GLI3, GLIS1, GLIS2, GLYR1, GMEB2, GMPPA, GNB3, GNG11, GNG8, GNLY, GOLGA4, GOLGA5, GOSR2, GOT2, GP1BA, GP6, GPATCH1, GPC1, GPC2, GPER1, GPLD1, GPNMB, GPR108, GPR142, GPR146, GPR149, GPR153, GPR156, GPR162, GPR174, GPR19, GPR35, GPR37, GPR85, GPRIN2, GPS1, GPSM1, GRAMD4, GRIK4, GRIN1, GRIN2C, GRIN3B, GRK4, GRM1, GRM6, GRM7, GRWD1, GSAP, GSDMA, GSE1, GSTZ1, GSX2, GTPBP3, GUCA1B, GUCY1A1, GUCY2D, GUK1, GYG2, GZMA, H6PD, HACL2, HAGH, HAP1, HAPLN3, HAPLN4, HAS3, HASPIN, HCFC1, HCN2, HCN4, HDAC10, HEG1, HELB, HEMK2, HHAT, HHATL, HHIPL2, HIBCH, HIF3A, HINFP, HIP1R, HIVEP3, HK1, HLA-DQB1, HMBS, HMGCL, HMGN4, HMMR, HNRNPM, HOXA7, HOXA9, HOXB3, HOXD12, HPCAL4, HPS1, HS3ST1, HS3ST6, HSBP1L1, HSD3B1, HSP90AB1, HSPA2, HSPB3, HSPB7, HSPG2, HTR1A, HUWE1, HYKK, ICAM1, ICE1, IDI2, IFIT2, IFNK, IFNL2, IFT74, IGDCC4, IGFBP2, IGFN1, IGSF1, IGSF10, IGSF5, IGSF9B, IHO1, IKBKE, IL16, IL17RE, IL1RN, IL33R, IL34, IL4R, INCENP, ING1, INMT, INPP4A, INPP5A, INPP5E, INPP5J, INS-IGF2, INSL4, INSYN1, INTS1, INTS6L, INTS9, INVS, IPO13, IPO7, IQCN, IQGAP2, IQGAP3, IRAG1, IRAK1, IRAK2, IRAK4, IRF1, IRF7, ISG15, ISG20, ISL1, ITGA11, ITGA4, ITGA9, ITGAX, ITGB2, ITIH5, ITM2C, ITPR3, ITPRID1, ITPRIPL1, IYD, IZUMO2, JADE2, JAG1, JARID2, JMJD4, JMJD7-PLA2G4B, KANK1, KANK4, KATNAL2, KATNB1, KATNIP, KCNE4, KCNF1, KCNG1, KCNG4, KCNH3, KCNJ12, KCNJ2, KCNK15, KCNN3, KCNV2, KCTD20, KDELR2, KDM2B, KDM4B, KDM4C, KDM4E, KDM5B, KDM6B, KEAP1, KHK, KIAA0586, KIAA1217, KIAA1328, KIAA1671, KIAA1755, KIF17, KIF19, KIF1A, KIF20B, KIF22, KIF25, KIF26A, KIF2C, KIF3C, KIFBP, KLF16, KLF17, KLHDC7A, KLHL17, KLHL25, KLHL29, KLHL7, KLK10, KLK14, KLK4, KLK7, KLK9, KNL1, KRABD3, KREMEN1, KRT19, KRT2, KRT32, KRT35, KRT36, KRT37, KRT38, KRT5, KRT71, KRT83, KRT84, KRTAP1-4, KRTAP24-1, KRTAP5-10, KRTAP5-4, KSR1, KXD1, KY, KYNU, L1TD1, L3MBTL3, LAD1, LAMA2, LAMA3, LAMA5, LAMB3, LAMB4, LAMC3, LAMP5, LARGE1, LARP6, LASP1, LATS2, LBX2, LCN12, LCN15, LCN8, LDLRAP1, LENG9, LGALS16, LGMN, LGR6, LHB, LIAT1, LILRA4, LIMD1, LIMK2, LINS1, LMAN1L, LMF1, LMF2, LMO2, LMO7, LMTK1, LMTK2, LMX1B, LOC102724197, LONP1, LOXL2, LRFN2, LRIT2, LRP1, LRP2, LRPAP1, LRRC27, LRRC41, LRRC43, LRRC56, LRRIQ4, LRRK1, LRRN1, LRRN2, LRRN4, LRTM3, LSG1, LSM3, LSP1, LSR, LTBP4, LTF, LXN, LY6D, LY9, LY96, LYNX1, LYPD5, MACF1, MAF1, MAG, MAGEA10, MAGEA11, MAGEA4, MAGEC3, MAGEF1, MAMDC4, MAML1, MAML3, MAMLD1, MAN1A1, MAN2B2, MAP10, MAP1A, MAP1B, MAP3K11, MAP3K19, MAP3K4, MAPK11, MAPK15, MAPKBP1, MARCHF2, MARCHF4, MARCHF7, MARVELD3, MAST3, MAT1A, MATCAP1, MBL2, MBOAT1, MBTPS1, MC1R, MCC, MCM5, MCM7, MCMBP, MDGA1, MDN1, MEAK7, MED12, MED16, MED9, MEFV, MEGF11, MEGF6, MELK, MEN1, MEP1A, MEPCE, METTL22, METTL2A, METTL4, MGAT5B, MGME1, MIA2, MIA3, MIB2, MICAL2, MIDEAS, MIEF2, MINAR1, MINDY1, MINK1, MLC1, MLKL, MLLT6, MLST8, MMP14, MMP19, MMP27, MMP9, MMS19, MOB3C, MOCOS, MOCS3, MPHOSPH8, MPP2, MPP3, MPPE1, MPPED1, MPRIP, MRC2, MRGPRX2, MRM3, MROH6, MRPL23, MRPL28, MRPL41, MRPL9, MRPS10, MRPS9, MS4A14, MS4A15, MS4A6A, MSGN1, MST1, MSX2, MT4, MTG2, MTHFD1, MTMR11, MTMR4, MTOR, MTR, MTRF1L, MTRR, MUC16, MUC2, MUC20, MUC4, MUC5B, MUC6, MVD, MYBPC2, MYH13, MYH14, MYH7, MYH7B, MYH9, MYLK2, MYMK, MYO16, MYO18A, MYO18B, MYO1C, MYO7B, MYO9B, MYOM2, MYOM3, MYOZ3, MYRF, MYRIP, MYT1L, N4BP3, NAA38, NAA60, NACAD, NAGA, NAGPA, NAP1L5, NARF, NASP, NAT2, NAV2, NAV3, NAXE, NBEAL2, NCAPD2, NCR1, NDC80, NDEL1, NEB, NECAB3, NEFM, NEO1, NEUROG2, NFATC1, NFKB2, NHERF4, NIBAN1, NIBAN2, NIBAN3, NID2, NIPAL4, NISCH, NKAIN4, NKTR, NLGN2, NLRC4, NLRC5, NLRP13, NLRP2, NLRP3, NLRP4, NLRP5, NLRP7, NLRP8, NLRP9, NLRX1, NMRAL1, NMT1, NMUR2, NOA1, NOC2L, NOD1, NOLC1, NOP14, NOP53, NOP56, NPAS2, NPC1, NPHS2, NPTX1, NPY, NQO2, NR1H3, NR1I2, NRCAM, NRK, NRP2, NSD1, NSUN4, NTN1, NTRK2, NUAK2, NUBP2, NUDT16, NUFIP1, NUMA1, NUP153, NUP155, NUP160, NUP210, NUP214, NUP43, NWD1, NYAP1, OAF, OAS1, OAS3, OASL, OBSCN, OBSL1, OCA2, ODF1, ODF2, ODF4, OGDH, OGFOD2, OLFM1, OLFML2A, OMA1, OPN4, OPRD1, OPRK1, OPTN, OR10A6, OR10AG1, OR10G3, OR10S1, OR10X1, OR11L1, OR13G1, OR13H1, OR1B1, OR1C1, OR1I1, OR1L8, OR1N2, OR2AE1, OR2B11, OR2C1, OR2D2, OR2K2, OR2Y1, OR4A5, OR4C11, OR4K1, OR4X1, OR51B2, OR51B5, OR51F1, OR51I1, OR51V1, OR52E2, OR52R1, OR56A4, OR5AS1, OR5B2, OR5B3, OR5F1, OR5H14, OR5I1, OR5M10, OR5M3, OR5T2, OR5W2, OR6C70, OR6K6, OR6N1, OR6P1, OR6S1, OR6Y1, OR7A17, OR7G1, OR7G3, OR8B4, OR8D1, OR8U3, ORAI1, OSCAR, OTOGL, OTOP1, OTOP3, OTUD6B, OVGP1, OXER1, P2RY13, P2RY2, P2RY4, PADI4, PAIP2B, PALD1, PALM2AKAP2, PALMD, PAPLN, PAQR9, PARP10, PARP4, PARS2, PARVA, PARVG, PASD1, PASK, PATL2, PATZ1, PAX2, PAX9, PBXIP1, PCARE, PCBP3, PCDH12, PCDHAC1, PCDHB16, PCDHB5, PCDHB8, PCDHGA8, PCDHGB1, PCDHGB4, PCDHGC3, PCDHGC4, PCK2, PCNT, PCNX1, PCNX3, PCSK6, PCSK7, PCTP, PDE2A, PDE6A, PDE6C, PDGFA, PDHA1, PDIA2, PDK2, PDLIM4, PDZD2, PDZRN4, PEAR1, PELO, PER1, PEX10, PEX11G, PFAS, PFKL, PFKP, PGAM5, PGAP2, PGAP4, PGAP6, PGBD3, PGLS, PGM5, PHACTR4, PHC1, PHETA2, PHKG1, PHRF1, PHTF2, PHYHIP, PI4KB, PIEZO1, PIEZO2, PIGB, PIGC, PIGF, PIGZ, PIH1D1, PIK3AP1, PIKFYVE, PILRB, PIM1, PIP4K2B, PKD1, PKD1L2, PKMYT1, PKNOX1, PKP3, PLA2G4A, PLA2G4D, PLAT, PLCB3, PLCD3, PLEC, PLEKHA5, PLEKHG1, PLEKHG2, PLEKHG6, PLEKHH1, PLEKHH2, PLIN1, PLIN4, PLK2, PLOD2, PLPP4, PLSCR3, PLXNA1, PLXNA4, PLXNB2, PLXNB3, PLXND1, PMF1, PML, PNLIPRP3, PNMA8A, PNPLA2, PNPLA7, PODN, POLE, POLH, POLI, POLR2E, POLR3B, POLRMT, POM121L12, POR, POU6F2, PPAN-P2RY11, PPFIA3, PPFIA4, PPL, PPP1R14B, PPP1R21, PPP1R36, PPP1R3A, PPP5C, PPP6R2, PPRC1, PRAME, PRCC, PRDM8, PRELP, PRF1, PRICKLE4, PRIMA1, PRKAR1B, PRKCB, PRKCG, PRMT2IP, PRMT7, PRNP, PROC, PRODH, PROKR2, PROZ, PRPF8, PRPH2, PRR30, PRR5L, PRRC2B, PRSS36, PRSS38, PRUNE2, PRX, PSAPL1, PSCA, PSEN2, PSMA4, PSMC6, PSMD12, PSMD5, PSMD8, PSPH, PTCH2, PTDSS2, PTGDS, PTGES2, PTGIR, PTH2R, PTK2B, PTPN12, PTPN21, PTPN23, PTPN5, PTPRF, PTPRN2, PTPRS, PTPRU, PTX4, PUDP, PVRIG, PWWP2B, PXDNL, PXYLP1, PYROXD1, PYY, QSOX1, R3HCC1, R3HCC1L, RAB38, RABEP1, RABL6, RAD21L1, RAD50, RADIL, RAI1, RANBP9, RAP1GAP2, RAPGEF1, RAPGEF3, RAPSN, RARA, RASGRF2, RASGRP2, RASL12, RASSF1, RASSF7, RBBP6, RBM19, RBM20, RBM33, RBMS2, RBMXL2, RBMXL3, RCBTB1, RECK, RECQL5, RELT, REM1, REP15, RERE, RESF1, RET, REXO1, RFWD3, RFX5, RFX8, RGL3, RGMA, RGS3, RHBDF2, RHBDL2, RHO, RHOT2, RHPN2, RIC8A, RIF1, RILPL1, RIN3, RIPK4, RIPOR3, RIT1, RMI1, RNASET2, RNF123, RNF213, RNF40, RNH1, ROBO3, ROBO4, ROR1, ROR2, RP1L1, RPGRIP1, RPH3AL, RPP38, RPS2, RPS20, RPS25, RPS26, RPS4X, RPS6, RPS6KA1, RPS6KA2, RPS6KC1, RPTOR, RRBP1, RREB1, RRM1, RRP12, RRP7A, RSAD1, RSF1, RSL24D1, RTL1, RTL4, RTL8B, RTP1, RTP2, RTP4, RTP5, RUFY1, RUFY4, RUSC2, RUVBL2, RYR1, S100Z, SACS, SALL2, SALL4, SAMD15, SAMD5, SARM1, SART1, SAXO4, SAXO5, SBNO2, SBSPON, SCAP, SCARF1, SCN10A, SCN5A, SCNN1B, SCRIB, SCRN2, SCUBE1, SDCCAG8, SDHA, SDK1, SDK2, SDR39U1, SEC14L4, SEC14L5, SEC14L6, SEC16A, SEMA4B, SEMA6C, SEMA7A, SENP5, SERPINA4, SERPINA7, SERPINB2, SERPINB7, SERPINB8, SERPINB9, SERPINF1, SERTAD3, SETD1B, SETDB2, SF3B2, SFI1, SFRP2, SFXN4, SGO2, SH2B1, SH2D2A, SH2D3C, SH2D7, SH3BP2, SH3BP4, SH3PXD2A, SH3RF2, SH3TC1, SH3TC2, SHD, SHISAL1, SHKBP1, SHROOM3, SIGIRR, SIGLEC11, SIM2, SIRAL2, SIRT3, SIRT7, SIX6, SKIL, SLC12A5, SLC12A8, SLC13A3, SLC15A3, SLC16A13, SLC16A3, SLC17A9, SLC18A3, SLC1A7, SLC22A12, SLC22A15, SLC22A16, SLC22A7, SLC24A4, SLC25A10, SLC26A1, SLC27A2, SLC27A4, SLC28A1, SLC2A1, SLC2A4, SLC34A1, SLC35C1, SLC35G6, SLC38A12, SLC39A12, SLC39A13, SLC39A4, SLC41A3, SLC45A1, SLC45A4, SLC46A2, SLC4A3, SLC52A1, SLC52A3, SLC5A11, SLC5A6, SLC7A10, SLC7A6OS, SLC9A4, SLCO1C1, SLCO2A1, SLCO2B1, SLCO4A1, SLF2, SLIT1, SLIT3, SLITRK2, SLK, SMC4, SMG6, SMG8, SMIM29, SMOX, SMR3B, SMTNL1, SMTNL2, SMYD4, SNAI3, SNAP47, SNAPC4, SNED1, SNN, SNX19, SNX7, SNX8, SOCS5, SOHLH1, SOX21, SOX30, SOX9, SP100, SP2, SPAG1, SPATA13, SPATA2, SPATA20, SPATC1, SPECC1, SPECC1L, SPEN, SPG7, SPHK2, SPMIP8, SPOUT1, SPRYD4, SPTAN1, SPTB, SPTBN4, SPTBN5, SQSTM1, SRP72, SRPK1, SRRM2, SRRT, SRSF2, SSH1, SSTR5, ST14, ST6GAL2, ST8SIA4, STAB1, STAB2, STAP2, STARD13, STEAP3, STK10, STK17A, STK31, STK33, STOX2, STPG3, STXBP2, SUGP1, SULT2B1, SUMF1, SUN1, SUPT5H, SUPT6H, SV2C, SYK, SYN2, SYNE1, SYNE2, SYNE3, SYNE4, SYNGR4, SYNM, SYT15, SYT3, SYT8, SYTL1, SYTL3, TACC2, TACSTD2, TAF1B, TAF1C, TAF3, TAF4B, TAGLN, TAL1, TANC1, TAPBPL, TAS1R2, TAS2R38, TAS2R42, TASL, TASOR, TASOR2, TBC1D1, TBC1D16, TBC1D2, TBC1D25, TBC1D8, TBCD, TBL3, TBX4, TBXA2R, TCF20, TCF25, TCF4, TCP11, TECR, TECTA, TEDC1, TEKT3, TEKTIP1, TELO2, TENT5D, TES, TEX55, TFB1M, TFEB, TFIP11, TFR2, TGFBR3, TGFBRAP1, TGM5, TGS1, TH, THAP10, THAP4, THEMIS2, THRAP3, THSD7B, THUMPD3, TIAM2, TIGD1, TIGD2, TIMELESS, TIRAP, TJAP1, TJP2, TJP3, TKFC, TLDC2, TLE4, TLE6, TLR3, TLR8, TMA16, TMC3, TMC4, TMC6, TMC8, TMCC2, TMCO4, TMED10, TMED2, TMED4, TMEM108, TMEM119, TMEM128, TMEM132A, TMEM132D, TMEM132E, TMEM143, TMEM181, TMEM184A, TMEM198, TMEM25, TMEM270, TMEM38B, TMEM44, TMEM51, TMEM61, TMEM86B, TMEM9, TMEM91, TMEM94, TMIGD2, TMPRSS13, TMPRSS3, TMPRSS6, TMPRSS9, TMUB2, TNFRSF10D, TNFRSF11A, TNFRSF13B, TNFRSF17, TNFRSF19, TNFRSF1A, TNFRSF1B, TNFSF12, TNFSF14, TNFSF15, TNIP2, TNK1, TNKS, TNN, TOB1, TOGARAM2, TONSL, TOP1MT, TOP6BL, TOR3A, TP53, TP53BP1, TP73, TPCN2, TPD52L3, TPO, TPPP, TPSG1, TRAF7, TRAFD1, TRAK1, TRAP1, TRAPPC12, TRAPPC9, TRARG1, TREX1, TRH, TRIM17, TRIM2, TRIM22, TRIM3, TRIM34, TRIM51, TRIM66, TRIO, TRIOBP, TRIP10, TRIT1, TRMO, TRNAU1AP, TRPC6, TRPM4, TRRAP, TSC2, TSC22D1, TSEN15, TSHZ1, TSPAN32, TSPYL5, TSSC4, TTC16, TTC3, TTC39A, TTF2, TTI2, TTLL3, TTLL4, TTLL9, TTN, TTYH2, TUBGCP3, TUBGCP6, TULP2, TXNDC15, TXNDC2, TXNRD2, TYW2, UAP1L1, UBAP2, UBASH3A, UBQLN3, UBR4, UBR7, UBXN6, UCMA, UCP2, UFSP1, UHRF1, ULK1, ULK3, ULK4, UMODL1, UNC13A, UNC13D, UNKL, UPK3A, URB1, URGCP, USE1, USH1G, USHBP1, USO1, USP10, USP17L2, USP2, USP20, USP26, USP31, USP36, USP40, USP45, USP49, USP53, UVSSA, VASH2, VAV2, VCAN, VCF1, VCL, VEZT, VMA12, VNN1, VPS18, VPS50, VPS9D1, VSIG10L, VSIG8, VTN, VWA3B, VWA5B1, VWF, WDFY4, WDR1, WDR25, WDR36, WDR38, WDR43, WDR62, WDR73, WDR81, WDR87, WDR91, WDR93, WHRN, WIPF1, WNK1, WWC1, WWP2, XIRP1, XIRP2, XKR9, XPC, XRCC1, XRCC6, XYLT2, YDJC, YIF1B, ZACN, ZAN, ZBED4, ZBTB38, ZBTB40, ZBTB49, ZBTB5, ZBTB7B, ZC3H12D, ZC3H3, ZC3HAV1, ZCCHC14, ZEB1, ZFAND5, ZFHX3, ZFP36, ZFP36L2, ZFP41, ZFP62, ZFP90, ZFP91, ZFPM1, ZFYVE16, ZFYVE26, ZHX2, ZNF10, ZNF100, ZNF142, ZNF16, ZNF181, ZNF185, ZNF205, ZNF208, ZNF214, ZNF215, ZNF227, ZNF229, ZNF239, ZNF280A, ZNF292, ZNF302, ZNF319, ZNF324, ZNF333, ZNF358, ZNF382, ZNF384, ZNF407, ZNF41, ZNF423, ZNF429, ZNF454, ZNF469, ZNF480, ZNF497, ZNF500, ZNF507, ZNF512B, ZNF530, ZNF532, ZNF534, ZNF536, ZNF543, ZNF567, ZNF57, ZNF574, ZNF579, ZNF597, ZNF598, ZNF606, ZNF608, ZNF627, ZNF646, ZNF667, ZNF668, ZNF671, ZNF681, ZNF687, ZNF695, ZNF697, ZNF7, ZNF701, ZNF71, ZNF716, ZNF737, ZNF74, ZNF774, ZNF778, ZNF804A, ZNF831, ZNF835, ZNF860, ZNF862, ZNF880, ZNHIT2, ZNRF4, ZP3, ZSCAN18, ZSCAN5C, ZZEF1
Column: pone.0101412.s007.xls-Motor_Cortex-Unnamed_3
Caption: at a depth of 20 reads per SNV (all these SNVs are supplied in **file S1**)  Tables containing all tissue-specific SNVs from individual C.(XLS)  Click here for additional data file

Paper: PMC4077829 (part 2 of 15)
